Paper: PMC10806268 (part 4 of 167)
Source: Rummagene, which extracts columns of genes from supplementary tables. Genes are given as human symbols even where the study used another organism, and not in the table's order.

Column: mmc5.xlsx-h_all_v2022_1_Hs_symbols-Unnamed_66
Genes (2448): A2M, AADAT, AAK1, AARS1, AASDHPPT, ABAT, ABCA2, ABCB1, ABCB8, ABCC9, ABCD1, ABCG1, ABCG4, ABHD16A, ABHD17C, ABHD3, ABI3, ABL1, ACACB, ACADL, ACADS, ACADVL, ACER2, ACMSD, ACO1, ACOT7, ACOT9, ACOX1, ACP1, ACSL1, ACSL3, ACSM1, ACSS1, ACSS2, ACTA1, ACTB, ACTG1, ACTN2, ADAD1, ADAM17, ADAM19, ADAM2, ADAM22, ADAM9, ADAMTS13, ADAMTS18, ADAP1, ADAT2, ADCY1, ADCY6, ADCY8, ADCY9, ADCYAP1R1, ADD1, ADD3, ADGRB1, ADGRL2, ADIPOR1, ADM, ADNP, ADORA1, ADORA2A, ADORA2B, ADRA2A, ADRB2, ADRB3, ADRM1, ADSS1, AEBP2, AFAP1L1, AGAP1, AGAP6, AGER, AGO4, AGTR1, AGXT2, AHCYL1, AIF1, AIPL1, AKAP8L, AKIRIN1, AKT1, AKT2, AKT3, ALAS2, ALDH1A1, ALG10B, ALG14, ALK, ALKBH1, ALKBH4, ALMS1, ALOX12B, ALOX15, ALOX5, ALOXE3, AMELX, AMER3, AMOT, ANAPC10, ANAPC15, ANAPC2, ANAPC5, ANAPC7, ANGEL1, ANGEL2, ANGPT1, ANGPT2, ANK2, ANKFY1, ANKIB1, ANKRD1, ANKRD13C, ANLN, ANO9, ANXA1, ANXA2, ANXA6, AOC2, AP1AR, AP1G1, AP1M2, AP1S3, AP2A2, AP2M1, AP3M1, AP3M2, AP3S1, AP4E1, APC, APOA1, APOA2, APOA4, APOBEC3H, APOC2, APOC3, APOD, APOE, APOH, APP, APPL2, AQP4, ARAF, ARAP2, ARAP3, AREG, ARF1, ARF6, ARFGEF1, ARFGEF2, ARG1, ARHGAP1, ARHGAP10, ARHGAP39, ARHGAP9, ARHGEF16, ARHGEF5, ARID4A, ARID5A, ARL13B, ARL6IP1, ARL6IP5, ARLN, ARPIN, ARPP19, ARSF, ARTN, ASAH2, ASCC3, ASIP, ASS1, ASTN2, ATAD5, ATE1, ATF1, ATF2, ATF4, ATF6, ATF6B, ATG3, ATM, ATOH8, ATP11B, ATP11C, ATP12A, ATP1A1, ATP1A2, ATP1A4, ATP2A2, ATP2A3, ATP2B4, ATP5F1C, ATP5IF1, ATP6V0C, ATP6V1B1, ATP6V1G1, ATP6V1G3, ATP8A2, ATP8B1, ATXN2, AURKB, AVIL, AVPR1A, AVPR2, AXIN2, AZIN2, AZU1, B2M, B4GALNT4, BAG3, BAG5, BAIAP2L2, BAK1, BANP, BARD1, BAX, BAZ1B, BBS12, BBS2, BBS4, BBS7, BCL2L1, BCL6, BCL9L, BCLAF3, BCOR, BCR, BEND3, BFSP1, BGN, BHMT2, BID, BIRC2, BIRC5, BIRC6, BLM, BLOC1S2, BLOC1S4, BMP1, BMP10, BMP2K, BMP4, BMP6, BMPR1A, BMPR1B, BNIP3, BOD1L2, BOK, BPTF, BRAF, BRCA2, BRCC3, BRD7, BRINP2, BRIP1, BTG3, BTK, BUD23, C11orf65, C1D, C1QC, C2CD3, C3, C4B, C5, C5AR1, CA4, CABYR, CACNA1C, CACNA1D, CACNA2D4, CACNB3, CACNG7, CAD, CALB1, CALD1, CALM1, CALML3, CALML6, CALR3, CAMK1D, CAMK2A, CAMK2B, CAMK2D, CAMK2G, CAPN15, CAPZA3, CAPZB, CARD8, CARMIL2, CASP2, CASP3, CASP9, CASQ2, CATSPER3, CATSPER4, CAV3, CBARP, CBFB, CBL, CCAR2, CCL16, CCL19, CCL25, CCL3, CCL3L1, CCL4, CCL5, CCL8, CCM2L, CCN2, CCN5, CCNA1, CCNB3, CCND1, CCND2, CCNO, CCNT1, CCNY, CCNYL1, CCR2, CCR4, CCR5, CCR6, CCR7, CCRL2, CCT2, CCT4, CD14, CD160, CD200, CD300A, CD320, CD36, CD38, CD3D, CD40, CD53, CD59, CD5L, CD74, CD80, CD81, CDC16, CDC25A, CDC26, CDC42, CDC42EP4, CDC42EP5, CDH1, CDHR3, CDK1, CDK5RAP1, CDK5RAP2, CDK6, CDKAL1, CDKL3, CDKL5, CDKN1B, CDKN2C, CDKN2D, CDSN, CDYL, CEACAM8, CEBPA, CEBPD, CEBPE, CELF3, CENPF, CENPO, CENPU, CEP250, CES2, CFAP210, CFAP43, CFAP45, CFDP1, CFL1, CHADL, CHCHD10, CHCHD3, CHD4, CHD6, CHEK1, CHEK2, CHGB, CHID1, CHKB, CHML, CHMP2A, CHMP2B, CHMP4A, CHMP4B, CHPF2, CHRM2, CHRM5, CHRNA2, CHRNA9, CHRNB2, CHRNG, CIAPIN1, CIDEA, CIMAP1A, CISD2, CISH, CKAP5, CLASP2, CLCF1, CLCN2, CLDN1, CLDN14, CLDN22, CLDN23, CLDN5, CLEC10A, CLEC12B, CLEC16A, CLEC4D, CLEC6A, CLIC1, CLIC4, CLN5, CLOCK, CLP1, CLSTN1, CLTB, CLTCL1, CLTRN, CLVS1, CMPK1, CNIH3, CNKSR3, CNN3, CNNM4, CNOT10, CNOT12, CNOT4, CNOT7, CNR1, CNR2, CNTD1, CNTN2, COCH, COL15A1, COL3A1, COL4A1, COL4A5, COL4A6, COL5A3, COL9A2, COLEC10, COMMD7, COMT, COPA, CORIN, CORO1A, COX8A, COXFA4, CPAP, CPEB4, CPLANE2, CPNE9, CPS1, CPSF2, CPT1A, CPT1B, CPT1C, CPZ, CR2, CREB1, CREB3, CREB3L2, CREBBP, CREBZF, CRKL, CRMP1, CRNN, CRP, CRTC1, CRY1, CRY2, CRYAB, CRYBA1, CRYZL2P-SEC16B, CSE1L, CSF1, CSF2, CSF2RB, CSF3R, CSK, CSNK1A1, CSNK1D, CSNK1E, CSNK1G2, CSPG5, CST11, CST4, CTBP2, CTC1, CTDNEP1, CTDSP1, CTH, CTNNB1, CTNS, CTSD, CTSK, CTSL, CTSZ, CX3CL1, CXADR, CXCL10, CXCL17, CXXC4, CYB561D1, CYBA, CYBB, CYFIP1, CYFIP2, CYLD, CYP11A1, CYP21A2, CYP26B1, CYP27B1, CYP27C1, CYP2C19, CYP2C9, CYP2S1, CYP39A1, CYP3A43, CYP4F2, CYP7A1, CYSLTR1, DAB2, DAB2IP, DACT1, DAG1, DAO, DAPK1, DAPK2, DAZ2, DAZL, DBH, DBN1, DBNL, DCLRE1C, DCXR, DDB1, DDHD2, DDIAS, DDIT4, DDX1, DDX17, DDX21, DDX6, DEFB104A, DEFB106A, DEFB108B, DEFB124, DEGS2, DENND5B, DERL3, DGKQ, DGUOK, DHFR, DHRS7C, DHX30, DHX9, DICER1, DIP2B, DKC1, DKKL1, DLG4, DMAC2, DMBT1, DMD, DMPK, DMRT2, DNA2, DNAH1, DNAH11, DNAH6, DNAJA1, DNAJB1, DNAJC24, DNAJC3, DNAJC30, DNAJC6, DNM1, DNM2, DNMT3A, DOCK1, DOCK10, DOCK4, DOCK8, DPP6, DPP8, DPY19L3, DPYSL2, DPYSL3, DPYSL4, DRAXIN, DRD2, DSC1, DSP, DTX3L, DUOX2, DUSP10, DUSP2, DUSP22, DVL1, DYNC1H1, DYNC1LI1, DYNC1LI2, DYRK2, E2F1, E2F5, E2F7, E2F8, ECT2, EDN2, EDNRA, EDNRB, EEF2, EEF2K, EEPD1, EFNA1, EFNA5, EFNB1, EFNB2, EGF, EGFR, EGLN3, EGR1, EGR2, EHD2, EHD3, EID2B, EIF1AX, EIF2AK2, EIF2S1, EIF3A, EIF4ENIF1, EIF4G1, EIF6, ELAVL1, ELK1, ELL, ELMOD3, ELOA2, ELOB, EMILIN1, EML4, EMP2, EN1, ENDOG, ENG, ENPP1, ENTPD7, EP300, EPB41L5, EPB42, EPGN, EPHA1, EPHA2, EPHA4, EPHA7, EPHA8, EPHB2, EPN2, EPO, EPPK1, EPRS1, EPS15, EPS15L1, EPS8, ERBB2, ERBIN, ERCC1, ERCC4, ERCC5, EREG, ERGIC2, ERMP1, ERRFI1, ESPNL, ESR1, ESR2, ESRRA, ETFA, ETFRF1, ETV1, EXO1, EXOC7, EXOC8, EXOSC3, EXOSC6, EXT2, EZH1, EZH2, F12, F13A1, F2RL1, F7, FAAH, FAAP100, FABP4, FADD, FAF1, FAM107A, FAM156B, FAM161A, FAM3C, FAM9C, FANCC, FASLG, FAT3, FBLL1, FBLN1, FBN1, FBN2, FBP1, FBXL12, FBXL17, FBXL5, FBXO22, FBXO31, FBXO33, FBXW11, FBXW7, FBXW8, FCF1, FCRL3, FDXR, FEN1, FERMT2, FERMT3, FETUB, FEZ1, FFAR2, FGB, FGD1, FGD3, FGF2, FGF6, FGF9, FGFBP3, FGFR1, FGFR2, FGFR3, FGFR4, FGFRL1, FGR, FHIP1B, FKBP1B, FKBP5, FKTN, FLCN, FLNA, FLOT2, FLT3, FLT4, FMN1, FMO1, FMO3, FMO4, FMR1, FOLR1, FOS, FOXA1, FOXC2, FOXD1, FOXG1, FOXH1, FOXO1, FOXP1, FOXP3, FRZB, FSCN2, FSHB, FSTL4, FTCDNL1, FUBP3, FUT5, FXR2, FYB2, FYN, FZD10, FZD3, FZD5, FZD9, FZR1, G3BP1, G6PC2, G6PD, GAA, GABARAP, GABARAPL1, GABRA5, GABRB1, GABRQ, GABRR1, GABRR3, GAD1, GAD2, GALK1, GALNT10, GALNT18, GALR1, GALR3, GARIN2, GART, GAS2, GATA2, GATA4, GATA5, GBA1, GBA2, GBP5, GC, GCDH, GCG, GCGR, GCK, GCKR, GCLM, GCSH, GDE1, GDF15, GDF3, GDI1, GET3, GFAP, GFRAL, GGA3, GGT6, GH1, GH2, GHR, GHSR, GIP, GIPC1, GIPR, GIT1, GJA1, GJB6, GJD3, GK2, GKAP1, GLG1, GLI2, GLI3, GLMN, GLRA2, GLRB, GLUD1, GM2A, GNA11, GNA14, GNAI3, GNAO1, GNAQ, GNAT1, GNAT3, GNG10, GNG12, GNG14, GNG4, GNG8, GNGT2, GNL3, GNMT, GNPDA2, GOSR2, GP2, GP6, GP9, GPAT2, GPER1, GPM6B, GPR149, GPR157, GPR176, GPR3, GPR31, GPR32, GPR35, GPR55, GPR65, GPSM2, GPX1, GRAMD1B, GRAMD1C, GRB2, GRB7, GREM1, GRHL2, GRIA3, GRID1, GRIK5, GRIN2D, GRIN3B, GRIP2, GRIPAP1, GRK6, GRN, GSDMC, GSK3A, GSK3B, GSN, GSS, GSTK1, GSTO2, GSTP1, GTF2H5, GTPBP4, GTSE1, GUCY1A2, GYPC, GZF1, H1-2, H2AB1, H2AC1, H2AC14, H2AC19, H2AC4, H2AC8, H2AJ, H2BC10, H2BC15, H2BC17, H2BC21, H2BC26, H2BC4, H2BC5, H2BC7, H2BC8, H3-3B, H3-7, H3C10, H3C13, H3C2, H3C3, H3C7, H3C8, H4C1, H4C11, H4C12, H4C13, H4C14, H4C3, H4C4, HADH, HAMP, HAVCR1, HBS1L, HCN1, HDAC1, HDAC2, HDAC8, HDGF, HDGFL2, HDLBP, HECTD4, HEG1, HELQ, HES1, HES5, HEXA, HEY1, HFE, HGF, HHLA2, HIPK2, HKDC1, HLA-DOA, HLA-DQA2, HLA-DQB1, HLA-DRB1, HLA-DRB5, HLCS, HMBOX1, HMGA2, HMGB1, HMGB2, HMGB3, HMGCL, HMGN4, HMOX1, HNF1A, HNMT, HNRNPA2B1, HNRNPD, HNRNPK, HNRNPU, HOMER1, HOXA6, HOXC10, HOXD3, HP, HPCA, HPGD, HPR, HPRT1, HPSE, HPX, HRAS, HS2ST1, HS3ST4, HSCB, HSD11B1, HSD3B2, HSF1, HSF2BP, HSP90AA1, HSP90AB1, HSPA1A, HSPA1B, HSPA2, HSPA4, HSPA6, HSPB7, HTR1B, HTR2A, HTR2B, HTR3A, HTR5A, HTT, HUS1, HVCN1, HYCC2, ICA1, ICAM1, ID1, ID2, ID3, IDH2, IDI2, IER3IP1, IFI35, IFIH1, IFIT2, IFNA14, IFNA2, IFNA21, IFNA4, IFNA5, IFNA6, IFNG, IFNGR1, IFNGR2, IFNL1, IFNLR1, IFT20, IFT46, IFT80, IGF1, IGF1R, IGF2BP1, IGF2BP2, IGFALS, IGFBP6, IGFBP7, IHH, IL10, IL12A, IL12B, IL13, IL15, IL17RA, IL18, IL1B, IL1RAP, IL2, IL21, IL23R, IL25, IL2RB, IL2RG, IL4, IL7, ILF2, ILKAP, INAVA, INHBA, INHBB, INO80, INPP1, INPP5B, INS, INSIG2, INSR, INTS3, INTU, IQANK1, IQGAP2, IRAK1, IRAK3, IRF1, IRF7, IRGM, IRS1, IRS4, ISG15, ITGA2, ITGA7, ITGA8, ITGA9, ITGAL, ITGAM, ITGB1BP2, ITGB3, ITGB5, ITIH1, ITPKB, ITPR1, ITPRIP, IVNS1ABP, JAG1, JAGN1, JCAD, JMJD8, JPH3, JUP, KANK4, KANSL1, KAT14, KAT2A, KAT2B, KAT5, KAT8, KATNA1, KBTBD2, KCNA1, KCNA4, KCND3, KCNG3, KCNH1, KCNH2, KCNH4, KCNIP1, KCNIP2, KCNJ10, KCNJ14, KCNJ2, KCNJ9, KCNMA1, KCNMB1, KCNN3, KCNS1, KDM1B, KDM2B, KDM4B, KDM5B, KDR, KHSRP, KIF25, KIF3A, KIF4B, KIF5A, KIF6, KIFC3, KIR2DL4, KIR2DS1, KIT, KITLG, KLF14, KLF2, KLHDC10, KLK9, KLRD1, KLRK1, KMT2E, KMT5C, KNL1, KPNA1, KPNA4, KPNB1, KRAS, KRIT1, KRT38, KRT4, KRTAP23-1, KRTAP5-7, L1CAM, LAMA2, LAMB2, LAMB4, LAMC1, LAMP1, LAMP3, LAMTOR4, LAMTOR5, LAP3, LAPTM5, LARGE1, LARP1, LARP4, LARP4B, LATS1, LATS2, LBP, LCA5, LCE2A, LCK, LCMT2, LCP2, LDAH, LDB3, LDLR, LDLRAP1, LEP, LGALS3, LGALS9, LGMN, LGR4, LHFPL5, LHX5, LIAS, LIF, LIG3, LILRA2, LILRB3, LILRB4, LIMS1, LIMS2, LIN28A, LIPC, LMBRD1, LMNA, LMO1, LOXL2, LOXL4, LPAR2, LRG1, LRP1, LRP2, LRP5, LRRC32, LRRC8A, LRRK2, LSM11, LSM14A, LSM2, LSM6, LSS, LYN, LYPLA2, MAD2L2, MAGED1, MAGOH, MALRD1, MANBA, MAP1A, MAP1LC3B, MAP2, MAP2K1, MAP2K2, MAP2K3, MAP2K6, MAP3K1, MAP3K10, MAP3K7, MAP4K4, MAP6, MAPK1, MAPK12, MAPK14, MAPK3, MAPK8, MAPK8IP2, MAPKAPK2, MAPKAPK5, MAPRE2, MARCHF1, MASP2, MAST2, MATR3, MBD1, MBD2, MBNL3, MBOAT2, MBOAT7, MC1R, MCHR1, MCM5, MCRS1, MCU, MDC1, MDGA1, MDN1, MECP2, MED1, MED13, MED14, MED17, MED27, MED8, MEF2A, MEF2C, MEIG1, MEIOC, MEN1, MEPCE, MESP1, METTL21C, MFSD2A, MFSD6, MFSD8, MGST2, MIA3, MIEF1, MINK1, MIXL1, MLC1, MLLT6, MLYCD, MMAB, MMP9, MMRN1, MMS22L, MOCS3, MOV10, MPST, MPV17, MRE11, MREG, MRM2, MRPL18, MRPL48, MRPL52, MRPL54, MRPS18A, MRPS24, MRPS7, MRPS9, MSX1, MSX2, MT-CYB, MT-ND2, MT1A, MTA2, MTCL1, MTERF4, MTHFD1, MTLN, MTM1, MTMR10, MTOR, MTPN, MTRF1L, MUC21, MUC4, MUC7, MUL1, MVB12B, MX2, MXRA5, MYBBP1A, MYBPC3, MYC, MYCBP2, MYD88, MYH7, MYH8, MYL1, MYL3, MYO1B, MYO1C, MYO3A, MYO3B, MYO5A, MYOCD, MZT1, NAA40, NAB1, NABP1, NAGS, NBL1, NBN, NCAPH, NCBP1, NCBP2, NCBP3, NCF1, NCK2, NCKAP1, NCKAP1L, NCOA4, NCOA6, NCOR1, NCOR2, NCS1, NCSTN, NDFIP1, NDNF, NDRG4, NDST1, NDST2, NDUFA1, NDUFA10, NDUFA6, NDUFAF6, NDUFB11, NDUFB7, NDUFB9, NDUFC1, NDUFC2, NDUFS7, NDUFV1, NDUFV2, NEDD4, NEDD9, NEGR1, NEIL2, NEK10, NEK3, NEK6, NEK7, NEU1, NEU4, NFATC1, NFATC4, NFIL3, NFKB1, NFKBID, NGB, NGDN, NGFR, NHERF1, NHERF2, NIBAN2, NIPSNAP2, NKD1, NKX2-6, NKX6-2, NLGN1, NLGN2, NLN, NLRP6, NLRP7, NMB, NMBR, NME1, NME2, NMT1, NOC2L, NOD2, NODAL, NOL9, NOS1AP, NOS2, NOS3, NOTCH1, NOTCH2, NOX4, NPB, NPHP1, NPM1, NPR3, NPTN, NPY4R, NPY5R, NR0B1, NR1H2, NR2F6, NRARP, NRAS, NRIP1, NRL, NRP1, NRXN1, NSD2, NSDHL, NT5M, NTF3, NTHL1, NTRK1, NTRK2, NTRK3, NTS, NTSR1, NUBPL, NUCLEOLIN, NUDT21, NUDT5, NUDT6, NUMB, NUP107, NUP153, NUP205, NUP50, NUP88, NUPR1, NUS1, NVL, NXN, OAS1, OGDH, OGDHL, OLA1, OPN5, OPRM1, OR10J5, OR10P1, OR11H7, OR13C5, OR1L8, OR2T11, OR3A2, OR4D5, OR4P4, OR56A1, OR5D16, OR9A2, OR9A4, ORC1, ORC2, ORC3, ORC4, ORMDL1, OSM, OSR1, OTOF, OTUB2, OTUD4, OVOL1, OXT, P2RX1, P2RX7, P2RY10, P2RY2, P2RY6, PACS1, PACSIN2, PAH, PAIP1, PAIP2, PAK1, PAK2, PAK3, PALLD, PALS1, PAM, PAQR3, PARD6A, PARK7, PARL, PARN, PARP1, PAWR, PAX5, PAX8, PBRM1, PCBP1, PCBP2, PCDH8, PCIF1, PCK1, PCK2, PCOLCE, PCP2, PCSK6, PCSK9, PCYOX1, PDCD1, PDCL3, PDE2A, PDE3B, PDE4B, PDE4D, PDE5A, PDE7B, PDE8B, PDGFA, PDGFB, PDGFD, PDGFRA, PDGFRB, PDHA1, PDK1, PDK2, PDPN, PDXK, PDZD8, PELI1, PER1, PER2, PERP, PEX13, PEX5, PF4, PFKFB1, PFKFB3, PFN2, PFN4, PGAM2, PGAM5, PGAP3, PGLYRP3, PGM2, PGR, PHACTR4, PHB2, PHC3, PHF10, PHIP, PHLPP1, PIAS3, PIAS4, PIBF1, PICALM, PIGC, PIGF, PIGP, PIGT, PIH1D1, PIK3AP1, PIK3C3, PIK3CA, PIK3CB, PIK3CD, PIK3R1, PIK3R2, PIK3R4, PIK3R5, PIKFYVE, PIM2, PIM3, PINK1, PIP4K2B, PIP5K1C, PITPNM1, PITX1, PKD1, PKD2, PKHD1, PKIG, PKLR, PKP2, PLA2G10, PLA2G1B, PLA2G2A, PLA2G2C, PLA2G2D, PLA2G4C, PLA2G5, PLA2R1, PLAAT3, PLAUR, PLCB1, PLCB3, PLCG1, PLCG2, PLCL1, PLD4, PLD6, PLEK, PLEK2, PLEKHG5, PLK1, PLK5, PLN, PLRG1, PLXNA1, PLXNB2, PMAIP1, PML, PMPCA, PNLDC1, PNLIP, PNLIPRP3, POF1B, POLDIP2, POLE3, POLH, POLR1C, POLR2A, POLR2D, POLR2H, POLR2J3, POLR2L, POLR3C, POLR3D, POMC, POR, POU3F3, POU6F2, PPARG, PPFIA2, PPIA, PPIL6, PPL, PPM1E, PPP1CA, PPP1R12B, PPP1R36, PPP1R3C, PPP2CB, PPP2R3C, PPP2R5A, PPP3CA, PPP3CB, PPP3CC, PPP3R2, PPT1, PPY, PRDM9, PRDX1, PRDX2, PRDX5, PRELID1, PRIM1, PRKAA1, PRKAB1, PRKAB2, PRKACA, PRKACB, PRKACG, PRKAR1A, PRKCA, PRKCD, PRKCE, PRKCG, PRKCQ, PRKD1, PRKDC, PRKN, PROM1, PROM2, PROP1, PROX1, PRPS1L1, PRRG4, PRRX1, PRXL2B, PSD3, PSENEN, PSMA1, PSMA2, PSMA3, PSMA5, PSMA8, PSMB10, PSMB2, PSMB3, PSMB4, PSMC3, PSMC5, PSMD10, PSMD11, PSMD12, PSMD13, PSMD2, PSMD4, PSMD6, PSMD7, PSMD9, PSME2, PSME3, PSME4, PSMF1, PSTK, PTAFR, PTBP1, PTBP2, PTCHD1, PTEN, PTGER2, PTGER4, PTGES3, PTH, PTH2R, PTP4A3, PTPDC1, PTPN22, PTPN23, PTPN6, PTPRC, PTPRE, PTPRQ, PTPRS, PTPRT, PTPRZ1, PURA, PUS7, PVR, PXN, PYCARD, PYDC2, PYGO2, RAB10, RAB11A, RAB12, RAB14, RAB22A, RAB26, RAB27A, RAB3C, RAB3D, RAB3GAP1, RAB3GAP2, RAB3IP, RAB40B, RAB5A, RAB7A, RAB7B, RAB8A, RABGEF1, RAC1, RAC2, RACGAP1, RAD51, RAD51AP1, RAET1L, RAF1, RANGAP1, RAP1GDS1, RAP2C, RAPGEF2, RAPGEF3, RAPGEF5, RARB, RARRES2, RASA3, RASGEF1B, RASGRF1, RASSF1, RB1, RBBP7, RBCK1, RBM14, RBM15, RBM24, RBMS3, RBMX2, RBMXL2, RBMXL3, RBP1, RBP4, RBPMS2, RBX1, RCAN1, RCC1, RDH12, REC8, REG1A, RELA, RELB, REM2, REN, REST, RET, RFC2, RFLNA, RFPL1, RFPL3, RFWD3, RGMA, RGS14, RGS2, RHAG, RHBDD1, RHOA, RHOB, RHOD, RHOG, RHOV, RICTOR, RIF1, RIGI, RIMS2, RIOK1, RIOX2, RIPK2, RIT2, RNASEK, RND1, RNF103, RNF112, RNF146, RNF19A, RNF213, RNF215, RNF31, ROBO2, ROCK1, ROR1, ROR2, RPA2, RPE65, RPGRIP1L, RPH3AL, RPL10, RPL10A, RPL22L1, RPL23A, RPL24, RPL26, RPL35, RPL36, RPL39, RPL39L, RPL5, RPL6, RPP38, RPS13, RPS15, RPS27A, RPS3, RPS6KA6, RPS6KB2, RPS7, RPSA, RPTOR, RRAS2, RRP1B, RRP8, RRS1, RTN4R, RTN4RL2, RUFY2, RUNX1, RUVBL2, RXFP2, RXRA, RYK, S100A10, S100A6, S100P, S1PR1, SAMHD1, SANBR, SAP18, SAP30, SARNP, SARS2, SATB2, SAXO1, SCARA3, SCN10A, SCN11A, SCN1A, SCN3B, SCN9A, SCNN1A, SCP2, SCRIB, SCYGR3, SDC4, SDE2, SEC24B, SELENOI, SELENOK, SELENOM, SELENOS, SEM1, SEMA3C, SEMA3D, SEMA3G, SEMA4D, SEMA4F, SEMA4G, SEMA6C, SENP1, SENP2, SEPTIN14, SEPTIN7, SERPINA1, SERPINA12, SERPINB1, SERPINB10, SERPINE1, SESN3, SETD2, SETMAR, SETX, SF3A2, SFI1, SFN, SFRP1, SFXN2, SH2B1, SH3BP1, SH3RF1, SHANK3, SHB, SHC1, SHH, SIPA1L1, SIRPA, SIRT1, SIRT2, SIX2, SIX4, SKA3, SKI, SLC10A4, SLC11A2, SLC12A2, SLC12A5, SLC12A7, SLC16A2, SLC17A3, SLC17A5, SLC17A7, SLC17A8, SLC18A3, SLC1A1, SLC1A2, SLC1A3, SLC22A1, SLC24A2, SLC25A19, SLC25A22, SLC25A23, SLC25A31, SLC26A1, SLC26A2, SLC26A3, SLC26A7, SLC29A4, SLC2A13, SLC2A9, SLC30A8, SLC31A2, SLC34A1, SLC36A3, SLC36A4, SLC38A2, SLC38A5, SLC38A9, SLC39A12, SLC39A13, SLC41A1, SLC4A9, SLC52A2, SLC5A5, SLC6A11, SLC6A13, SLC6A2, SLC6A3, SLC6A6, SLC7A11, SLC7A2, SLC7A5, SLC8A1, SLC8A2, SLCO4C1, SLF1, SLF2, SLFN13, SLIT2, SLX9, SMAD1, SMAD2, SMAD3, SMAD4, SMAD7, SMARCB1, SMARCC1, SMARCC2, SMARCD2, SMARCD3, SMARCE1, SMC3, SMC4, SMCR8, SMG7, SMPD1, SMPDL3B, SMS, SMYD1, SMYD3, SNAP23, SNAP25, SNCA, SNF8, SNRNP27, SNRPA1, SNRPD1, SNRPD3, SNRPG, SNTA1, SNX10, SNX12, SNX5, SNX6, SOCS1, SOCS3, SOCS4, SOCS5, SOCS6, SOD1, SOD2, SOHLH2, SORBS1, SORL1, SOX1, SOX10, SOX17, SOX9, SP1, SPACA9, SPAG5, SPATA18, SPDL1, SPDYA, SPDYE15, SPEF1, SPEN, SPHK2, SPI1, SPINK13, SPINK5, SPINT2, SPO11, SPP1, SPPL3, SPRED1, SPTA1, SPTBN1, SPTBN4, SQOR, SQSTM1, SRD5A3, SRF, SRGN, SRI, SRP19, SRP54, SRPK2, SRPRA, SRPX, SRSF1, SRSF10, SRSF3, SRY, SSNA1, SSTR5, SSX2IP, ST14, ST3GAL1, ST3GAL2, ST3GAL4, ST8SIA6, STAC, STAP1, STAR, STARD3, STAT3, STAT5A, STING1, STK10, STK11, STK40, STMN1, STMN2, STRA6, STRADB, STRC, STX3, STX4, STXBP1, STXBP2, STXBP3, STXBP4, STYXL1, SUFU, SULT1A4, SUMO1, SUPT16H, SUPT4H1, SUPT6H, SURF1, SUZ12, SWAP70, SWSAP1, SYF2, SYK, SYNE1, SYNGR1, SYNPO, SYNPR, SYT11, SYT12, TAB1, TAB3, TACC2, TACC3, TADA2A, TAF10, TAF11, TAF13, TAF3, TALDO1, TAMALIN, TAPT1, TAS1R1, TASOR, TBC1D25, TBC1D7, TBK1, TBR1, TBX2, TBXT, TCERG1, TCF7, TCF7L2, TCIRG1, TCP1, TCTA, TENM4, TENT5B, TERF2, TERF2IP, TERT, TESK1, TESMIN, TEX101, TEX12, TFAP4, TGFB1, TGFB2, TGFB3, TGFBR1, TGFBR2, TGFBR3, TGS1, THBD, THBS1, THOC2, TIA1, TIAM1, TICAM1, TICAM2, TIFA, TIMM10B, TIMM23, TK1, TLE1, TLK2, TLR4, TLR5, TLR6, TLR9, TLX2, TMBIM6, TMC1, TMC2, TMED2, TMEM100, TMEM108, TMEM119, TMEM14A, TMEM39A, TMEM67, TMEM87A, TMIGD2, TMOD3, TNF, TNFAIP8, TNFRSF10A, TNFRSF11B, TNFRSF13B, TNFRSF13C, TNFRSF18, TNFRSF21, TNNC1, TNNT2, TOLLIP, TOR1A, TOX3, TP53, TP53BP1, TP53INP2, TP53TG5, TP63, TP73, TPCN2, TPM1, TPRN, TPX2, TRADD, TRAF3IP2, TRAF5, TRAF6, TRAK2, TRAM2, TRAPPC14, TRAPPC6A, TRDMT1, TREM2, TRERF1, TRIAP1, TRIB3, TRIM29, TRIM3, TRIM32, TRIM35, TRIM38, TRIM58, TRIM65, TRIM67, TRIM8, TRIP11, TRIP6, TRMT5, TRMT6, TRPC4, TRPM4, TRPM5, TRPV2, TRRAP, TSC1, TSEN34, TSHR, TSPAN8, TSPO, TSPO2, TSSK4, TTC39B, TUBA1A, TUBA3D, TUBA8, TUBB, TUBB1, TUBB2A, TUBB2B, TUBB4A, TUBB6, TUBB8, TUBD1, TULP3, TUT4, TWF2, TWIST1, TXLNG, TYMS, TYW5, U2AF1L4, UBA3, UBA52, UBA7, UBC, UBE2B, UBE2D1, UBE2E1, UBE2I, UBE2N, UBE2Q2, UBR3, UBXN2A, UCHL1, UGT1A7, UNC119B, UNCX, UPF2, UPP1, UPP2, UQCRC1, UQCRQ, USH1G, USP10, USP17L2, USP19, USP20, USP21, USP28, USP39, USP50, USP53, USP7, USP9X, VAMP2, VAV1, VCAN, VCL, VCP, VEGFA, VEGFC, VIL1, VIM, VNN1, VPS16, VPS25, VPS35, VRK1, VTI1A, WAS, WDPCP, WDR19, WDR5, WDR81, WFDC10B, WFDC5, WIPF2, WLS, WNT1, WNT10B, WNT11, WNT3, WNT3A, WNT5A, WNT7A, WNT7B, WNT9B, WRAP53, WT1, WWTR1, XCL1, XKR8, XRCC1, XRCC5, XRN2, XXYLT1, YBX3, YKT6, YOD1, YTHDF1, YWHAE, YWHAH, ZAP70, ZBTB1, ZBTB16, ZC3H12A, ZC3H8, ZC3HAV1, ZDHHC11, ZDHHC17, ZDHHC21, ZDHHC23, ZEB1, ZFPM2, ZFYVE19, ZFYVE27, ZGPAT, ZIC1, ZIC3, ZMYND10, ZNF205, ZNF268, ZNF274, ZNF358, ZNF445, ZNF692, ZNRF3, ZNRF4, ZP3
